Paper: PMC11219878
Source: Rummagene, which extracts columns of genes from supplementary tables. Genes are given as human symbols even where the study used another organism, and not in the table's order.

Column: 41421_2024_Article_689.nxml-Table_1-Gene
Genes (16): ATF4, DLX3, DLX5, ETS1, HES1, HEY1, JUN, LEF1, MSX2, RUNX1, RUNX2, RUNX3, SALL4, SATB2, SMAD3, STAT1
